Paper: PMC10971012
Gene lists read by software from the paper's tables and supplementary files (Rummagene). Names were converted to human gene symbols, whatever the organism studied; row order is not kept.

Column: ijms-25-03499.nxml-Table_2-Gene
Genes (5): HTN3 CDH9 PCDHB8 USP17L22 MAPK15

Column: ijms-25-03499.nxml-Table_3-Gene
Genes (17): CPN1 PCDHA9 IGSF21 SLC17A2 PLA2G10 ZG16 GNB3 DPT MMD2 UMOD TDO2 CACNG5 DUX4 TWIST1 NLRP8 EBI3 TMEM196
